Paper: PMC2813862
Gene lists read by software from the paper's tables and supplementary files (Rummagene). Names were converted to human gene symbols, whatever the organism studied; row order is not kept.

Column: pone.0008898.s007.txt--gene_symbols
Caption: expressed mRNAs at a False Discovery Rate [20] of 0.05 (see Table S1 and **Table S2**)  Messenger RNAs differentially expressed at the 0.05 FDR threshold. (Tab-delimited table.)(0.00 MB TXT)  Click here for additional data file
Genes (11): SLC5A6, SELENOT, CREBL2, C6orf62, TSPAN31, PIK3C2A, LIN7C, LZTS2, FLT1, RAB10, TMED2

Column: pone.0008898.s008.txt--gene_symbols
Caption: overrepresented among their targets (hypergeometric p-value 0.01). The predicted functions can be found in **Table S3**  Predicted miRNA GO Biological Processes. (Tab-delimited table. Col1: miRNA, Col2: GO Term ID, Col3: GO Term name. The ddG cutoff for PITA miRNA target prediction was −15kcal/mol, and the p-value cutoff for functional enrichment with the hypergeometric test was 0.01.)(0.03 MB TXT)  Click here for additional data file
Genes (185): USP46, RHOBTB3, DCTN4, EPN2, CAPRIN1, SFT2D1, TMED2, RIMKLB, HNRNPC, OAZ2, RPS6KA5, JOSD2, DAZAP2, LZTS2, CCT2, PODXL, FLT1, IDH3A, LSS, BTF3L4, AGRN, NNT, SRSF10, CEPT1, SLC5A6, RAB5A, RB1CC1, CIRBP, SRSF1, KDELR2, FBXO21, PSPH, COPZ1, CTTN, ANK3, TFEB, GPSM1, ZSWIM8, TM9SF3, DGCR8, ADAMTS1, RHOA, NBR1, POLR2J, ME2, TSPAN5, HACD3, FKBP5, ANP32E, APOLD1, GATM, PPP4R1, UBE2H, C11orf58, TGFBR1, DTNA, PSMD10, PLA2G4B, HIP1R, NFIB, CLEC3B, VWA1, ATP6AP2, GLUL, CGGBP1, SMARCA2, UBE3C, SNX3, GDF1, RBBP4, RBM6, UBL3, SUMO2, CYTH3, LIN7C, KIF5C, RAB18, C6orf62, METAP2, CSNK1A1, NAP1L4, STK38, SMIM3, CHMP1A, MYO18A, TRIO, PIK3CA, TNFRSF25, TJAP1, ARL8B, POLR2K, TPP1, ENO1, MBNL2, MAP3K5, UQCR10, DEGS1, PCMTD1, GNAQ, SRARP, CDKN2AIP, SSBP2, SELENOT, ATP6V1G1, BNIP3, CDC50A, SLC12A7, TMEM9B, PCDHB4, PCBP4, RPL13, SH3BGRL, TMCO1, UBXN4, UBE2L3, GHITM, PDPR, AP2B1, RHEB, LSM4, DLAT, CTNNB1, PRELID3B, NOP53, ERCC5, TNRC6A, CNTN1, GPRC5B, PIK3C2A, RAB1A, POLR2J3, CYB5B, APC, CREBL2, RAB10, UBE2N, MAP3K11, STAT3, MKLN1, MTUS1, CBR4, RGPD5, ARL2BP, SCOC, CDC42, ITIH5, LYRM2, SEMA3F, ITM2B, SLC2A3, SERBP1, ZFAND5, KIF9, SDHC, TSPAN31, CCNG2, SYPL1, OCIAD1, ADIPOR1, RHOQ, FRMD3, KRT85, PRNP, MBTPS1, COPS8, CANX, BGN, RAPGEF3, CERCAM, LENG8, TMEM50B, MIMS2, OSTC, PRDX3, CAND1, TMEM230, GFM1, EEF1D, MAP3K3, PPP6R2, MSRA, APLP2, OGA, TMBIM6, RAB5C
